Paper: PMC12097094 (part 2 of 2)
Gene lists read by software from the paper's tables and supplementary files (Rummagene). Names were converted to human gene symbols, whatever the organism studied; row order is not kept.

Column: ADVS-12-2408420-s002.xlsx-TumorFusions-TumorFusions
Genes (161): NCOR2, MYC, TPM3, EWSR1, MLLT10, AP1S2, NCOA4, FAM131B, BCL2, IDH2, STIL, EZR, CRTC3, SS18, ZNF444, ATF1, MLLT6, CDKN2B, VAMP2, JAZF1, MNX1, CDKN2A, TFG, IGL, BIRC3, HIP1, SLC45A3, SEC31A, RUNX1, MN1, CBFB, ERC1, MLLT3, MAPK9, NR4A3, CBFA2T3, PBX1, PDGFB, CREBBP, PRKG2, BRD4, CCDC6, KTN1, TFE3, IFI27, USP42, REL, CIC, SLC34A2, PAX8, KMT2A, RANBP2, USP9Y, YAP1, PRKAR1A, RUNX1T1, SFPQ, RET, PGD, CDK4, TAF15, ARHGEF7, EML4, MDM2, HNRNPA2B1, CXCL12, FGFR1, CHCHD7, ZBTB16, HAS2, FGFR1OP2, CFL1, ZNF384, KAT6B, TPM4, NAB2, NPRL2, RCSD1, ZMYM2, ZC3H7B, HMGA2, BCR, MLLT1, PAX5, RBM15, NPM1, HLF, ZFY, USP6, FIP1L1, PRCC, ASPSCR1, AFDN, STXBP1, NTRK1, CTNNB1, CLTC, STRN, TMPRSS2, CHIC2, BCL11B, NUP98, NTRK3, TBX1, GOLGA5, JAK2, P2RY8, NSD2, NRG1, SND1, FGFR3, VCL, MLLT11, PHF1, MAFB, SSX2, TP53, SQSTM1, PAX7, PDGFRB, DNAJB1, PCM1, IGF2, MYCN, SDC4, PDC, PDGFRA, CRTC1, SLC4A3, KIF5B, SNRNP25, FUS, PML, ATR, VTI1A, PICALM, MEAF6, YWHAE, FLII, MALT1, KAT6A, TCF3, SRGAP3, PRPH, ETV6, SULT4A1, PENK, SET, TSC2, LPP, ATIC, CD74, PIK3CA, IGH, KIAA1549, GOPC, COL1A1, ABL1, CDKN1A, PAX3, NUP214

Column: ADVS-12-2408420-s002.xlsx-TumorFusions-Unnamed_1
Genes (172): EPS15, TCF3, LMNA, PDGFRB, DEK, MLLT3, NSD1, NTRK1, MLLT10, CCND1, BCR, NTRK3, ROS1, AKT1, RAF1, BIRC3, ALK, ARHGEF7, ETV1, TFEB, MAFB, EWSR1, ZFX, CREBBP, ACTN4, BCL10, ASPSCR1, KNL1, ACSL6, BCL3, PKD1, COL1A1, NUTM2B, DDX10, PHF1, STAT6, JAZF1, TACC3, CDH11, MAPK8, WDR20, MLLT11, PRDM16, ARHGAP26, SSX2, RUNX1T1, MDM2, FRYL, FEV, TCF7L2, MLLT6, NUTM1, SLC46A1, CREB3L1, NFKB1, BRAF, BCL2, MLF1, FOXO1, CRLF2, FHIT, PDGFRA, NCOA4, KMT2A, PGD, PRKACA, MEAF6, HOXC13, NFIB, SLC4A1, MAL, CREB1, NCOR1, PAX5, SEPTIN6, FOXO4, POU5F1, NUP214, GLIS2, TAF15, NCOA2, RET, NR4A3, CREB3L2, CD74, RUNX1, CNTRL, HOXC11, FGFR3, BCOR, NSD2, TFE3, CNTNAP1, EP300, IGH, TLX3, TBX1, ELN, PTCH2, IDH1, ERG, PSIP1, DUX4, CCDC6, MAML2, NRG1, EPC1, NUTM2A, MRTFA, TOP1, KIT, FLI1, HOXA11, PBX1, PDGFB, RARA, PLAG1, ABI1, FIP1L1, AFF1, MYC, SUZ12, TET1, ATM, KIF5B, SSX1, FLT3, AFDN, CXCR4, PPARG, LPP, FOXP1, SEPTIN9, HOXA9, AUTS2, SS18, FOXO3, FGFR1, AFF4, MLLT1, DDIT3, TSC1, MALT1, ETV6, SSX4, WIF1, TAL1, ETV4, CCND3, BCL6, MYH11, PCM1, WT1, SCN5A, JAK2, CDKN2A, HOXD13, BCL11A, CDK4, AFF3, EP400, HMGA2, ATF7IP, BAIAP2L1, MAF, ATF1, LRP1, NUP98, KEAP1, ELL, ABL1, PAX3

Column: ADVS-12-2408420-s002.xlsx-Known_fusions_from_TCGA_marker-TCGA_marker_fusions
Genes (116): CLDN18, SND1, OFD1, GTF2IRD1, WSB1, ETV6, TRIO, PCBP2, TAX1BP1, FGFR2, TMPRSS2, TFEB, FAM114A2, SEC61G, UBTF, WDR18, PDCD6, CEP170, MACF1, TCF4, BCR, COL21A1, VTI1A, FKBP15, COBL, XIAP, CPSF4L, ZC3HAV1, AKAP13, SVOPL, FOCAD, NCOA4, MLLT10, NUP98, LTBP1, EXOSC10, RAF1, RBPMS, TNKS, SFPQ, SSBP2, UACA, ZEB2, ATG7, CLCN6, DVL2, KMT2A, NF1, CADM2, ZNF585B, TRIP12, SLC34A2, RUNX1, CIPC, TSFM, MITF, CLTC, CCNY, GRM8, DPM1, TRIM27, TBL1XR1, KAT6A, LCLAT1, SPECC1L, C8orf34, KSR1, AP3B1, PML, ERC1, WNK2, EZR, GOSR1, PICALM, SLC45A3, LANCL2, CD74, SS18, EML4, MTSS1, CHST11, BCL2L11, CCDC6, FGFR3, STRN, RBM10, PRCC, RPN1, DHX33, NOTCH1, MOB1A, DDX20, AGK, MKRN1, LBH, TG, FRMD4B, DDX6, KPNB1, PAX8, EGFR, VCL, TRIM33, RPS11, RUNDC1, IGF2BP3, SIK3, SQSTM1, CAPZA2, JAK3, IRF2BP2, SENP1, CBFB, NUP210, TFG, TRAK1

Column: ADVS-12-2408420-s002.xlsx-Known_fusions_from_TCGA_marker-Unnamed_1
Genes (80): MTOR, ALK, MAST1, EPHB1, NTRK1, FGFR2, RUNX1T1, INSL3, HNF1B, MLLT10, RARA, BRAF, ELL, CNTNAP2, MAML3, SHTN1, TBX15, CFAP68, BICC1, H2AX, CENPP, ERBB2, FLT3LG, RAF1, BIRC6, TCF7L2, ADGRG7, NSD1, ACE, ROS1, THADA, OLR1, ABL1, MITF, TERT, ATP1B4, TFE3, RAB11FIP4, LRRC37B, AKT3, FOXP1, HMGA2, TENM1, NLRP1, SSX2, ETV1, AFDN, ZNF207, CADM2, PPP2R1B, EGFR, MET, GRID1, EPHA3, C2CD2L, AGGF1, NTRK3, MLLT3, ETV4, MECOM, RHOT1, TACC3, ELAVL3, NBR1, CREBBP, MYH11, SSX1, NGFR, ERG, ERBB4, SLC16A14, CCDC186, ARHGAP26, ATP5MG, LTK, FLT4, ARHGAP6, FRK, TFEB, RET

Column: ADVS-12-2408420-s002.xlsx-CGC_oncogenes-CGC_oncogenes
Genes (314): SSX2, FGFR3, ATF1, EWSR1, FGFR1, GNAS, MET, DEK, BCL6, GATA3, USP8, FUBP1, ROS1, NOTCH1, WT1, BCL11B, IDH1, KIT, FCGR2B, TNC, AKT3, CBLC, QKI, MAF, HOXC13, DAXX, U2AF1, STAT6, SSX1, BCL3, MN1, CRLF2, HOXA9, MSI2, EGFR, MYB, USP6, TBX3, MRTFA, ABL2, BMPR1A, TET1, MDM4, CD79A, NFE2L2, ALK, SF3B1, FGFR2, ETV5, ABL1, MAML2, CDK6, DDIT3, RECQL4, BIRC3, MITF, CHD4, MECOM, LYL1, CDKN1A, STAT3, IKBKB, ACVR1, CCR4, TCF3, ERBB2, PPM1D, JAK1, PRKACA, PIM1, CD79B, HLF, IL6ST, RARA, TRIM27, POLQ, CCND1, MYOD1, SGK1, NCOA2, AKT1, RUNX1T1, WWTR1, ELK4, TP63, IRS4, PIK3CA, NSD3, PDCD1LG2, PREX2, P2RY8, FOXP1, MAFB, CD74, CACNA1D, KMT2A, SETBP1, STAT5B, KDM6A, PSIP1, GATA1, SUZ12, RAC1, SETDB1, DDB2, TEC, KLF4, GNA11, NKX2-1, ACKR3, ARAF, BCORL1, HOXD13, PDGFRB, CCNE1, KNSTRN, NFKB2, NOTCH2, HOXA11, MAPK1, TERT, ESR1, SH3GL1, MPL, GNAQ, EPAS1, DDR2, LMO1, RAD21, LCK, POU2AF1, BIRC6, ERBB3, KAT7, KCNJ5, FOXO1, PLAG1, ZEB1, H3-3A, HRAS, TNFRSF17, RAP1GDS1, SRSF3, ZNF521, CRTC1, SIX2, HOXD11, HNRNPA2B1, SSX4, FCRL4, DDX6, A1CF, CALR, REL, SKI, AFDN, SIX1, FOXO3, TLX1, AFF3, PBX1, PRKAR1A, PDGFRA, PTK6, CDH17, NR4A3, JAK3, FLT4, FEV, MTCP1, BRD3, HOXC11, CARD11, ETV4, POU5F1, MACC1, PAX3, FGFR4, CIC, FOXR1, ARHGAP5, CREBBP, H3C2, CTNND2, FES, FOXO4, CCND2, NUTM1, SALL4, LEF1, EZH2, RHOA, KMT2D, CD28, HOXA13, WAS, JAK2, ERG, HIP1, NT5C2, NPM1, TAL2, SET, MYCN, CUX1, ERBB4, CYSLTR2, MAP2K1, RET, NUP98, NSD2, BCL2, PAX5, MAP3K1, TBL1XR1, RSPO3, PLCG1, MAP2K2, MYCL, SMO, CCND3, NFATC2, BRAF, BCL11A, BCL2L12, IDH2, BCL9L, ELF4, CXCR4, SRC, RUNX1, HMGA1, MUC4, KAT6A, CTNNA2, ETV1, NTRK1, TSHR, PABPC1, STIL, PIK3CB, MAP2K4, HMGA2, GPC3, TP53, NRAS, MALT1, CSF3R, FOXL2, APOBEC3B, JUN, KDM5A, H3-3B, SYK, IL7R, ATP1A1, LPP, CREB1, FLT3, MUC16, HEY1, TFE3, DGCR8, FLI1, CTNNB1, KDR, FSTL3, PDGFB, MTOR, MAP3K13, MYC, FOXA1, HIF1A, TFEB, ARNT, AKT2, CCR7, AR, MYD88, SND1, AFF4, BRD4, TLX3, TCF7L2, TAF15, GATA2, TRIM24, CHST11, LMO2, XPO1, MLLT10, IRF4, DDX5, SOX2, GLI1, KRAS, CBL, TCL1A, OLIG2, UBR5, GRM3, PTPN11, CREB3L2, TRRAP, TAL1, CSF1R, CDK4, BCL9, SRSF2, MDM2, RAF1, BTK, PRDM16, NTRK3

Column: ADVS-12-2408420-s002.xlsx-IF_of_merged_fusions-gene1
Genes (467): NUTM1, ZC3H7B, NSD1, USP42, TMCC2, NUP98, PBX1, ACSL5, HOXA11, ACKR3, FGFR2, SERPINE1, B2M, MEAF6, COL12A1, MAML1, KCNMA1, PKD1L1, LPP, CREB1, CSF3R, PDS5B, LCT, CP, INPP5D, CDK6, DDX10, ZC3H7A, SLC45A3, PROX1, PLAT, CEBPD, TRIM24, TPR, COX6C, TMPRSS2, FCGR2B, ZMIZ1, PICALM, PLPP3, GREB1, TADA2A, HOXD13, VGLL4, SQSTM1, GAB1, TOP2B, MYC, TFEB, SFPQ, GOT1, CREB3L2, HOOK3, TRIM27, AGGF1, AQP2, GPS2, HMGA2, NFKB1, EFNA5, RUNX1T1, MCOLN2, ADH1B, RCSD1, CNTNAP5, CYP39A1, ING4, CCND1, ZNF384, GLRX5, ZEB2, RNF130, UBA2, CLCA2, FGFR3, FNBP1, FRK, ATP2B4, NOL7, AGTRAP, ATXN7, RAC1, AUTS2, MYCN, SMAP1, HOXA10, LYZ, ARHGDIB, EPS15, TRIM11, SNX2, FOXP1, POU5F1, CEP43, RAF1, IRF4, ZCCHC7, TRIM33, BCL6, EREG, ABL2, MTA1, PML, ZMYND11, PTPRC, DDX6, PRKG2, MITF, COX7A2L, KHDRBS3, RUNX2, TMPRSS6, POU1F1, PMM2, XPO1, DVL2, FN1, ETV5, BACH2, NFIA, SASS6, AIF1L, GLYR1, CLDN18, DAB2IP, ASPSCR1, CHST11, EGF, CREB3L1, KMT2A, THRAP3, ERG, ENAH, PTGDS, LPXN, EPAS1, ACVR1, KRAS, YY1, MLLT11, MBTD1, FLII, ABL1, AHRR, SS18, BMPR1B, ATF7IP, CIC, LHX4, PLEC, EGFR, FCHSD1, ERBB4, AFF1, TBL1XR1, CTNNB1, MRPL21, PDS5A, TXLNA, ZBTB16, ANLN, USO1, PRDM16, BCL9, ARHGAP26, GP2, LMNA, MYBL1, TRA2B, SYT4, CDC7, C3orf62, FIP1L1, DISC1, PDGFRB, THAP4, KAT6A, TLX1, ESR1, RARA, TFE3, TANK, RNF216, TFG, NOP2, EWSR1, CREB3L3, NTRK1, UBTF, LPAR5, CCND3, LYN, PRCC, ZC3HAV1L, SACM1L, TRAF7, NFATC1, NDRG1, PAX7, SFMBT1, ARNT, PCM1, RUNX1, CHIC2, ACP3, UAP1, NOTCH2, FOXO3, DEPTOR, TLX3, BRAF, ERC1, LMO1, PHF1, RPL13, PBX3, SRF, NPM1, ABI1, OMD, MLLT3, AFF3, ID4, CACNA1C, CHN1, CSF1, LNP1, CCT2, TRPS1, ERBB2, SP3, DDIT3, MACROD1, PRRC2B, MELK, NABP1, CAMTA1, EXOC4, CLCN6, TEC, GOLGA3, ARHGEF1, EML4, ALDOA, CD48, MATR3, CBFA2T3, NCKIPSD, BIN1, TET1, PRPF38A, TGFBR3, RALGPS1, NUTM2E, GNAQ, RANBP2, ELF5, FHIT, QKI, LRP1, PWWP2A, HOXA9, CDKN2A, SMARCA5, TRB, NCOA2, PTK2B, MLF1, BIRC3, IGH, USP6, PSIP1, TAL1, PRKD1, FGFR1, KIAA1549L, ARID1B, NRG1, NFIB, UHRF1, WDFY2, ETV4, WWTR1, BRD3, ZFPM2, PRKCD, MAML2, DRC9, RUNX3, BCR, DDX47, LPL, CEL, ANKRD28, ETV6, CREBRF, RBM15, MECOM, CREBBP, NEBL, AFDN, TSKU, SLC34A2, ATG4C, JAZF1, COL1A2, CD74, BATF, PPP2R2C, TPM3, HTN3, TMEFF2, LUC7L3, AHI1, LMBRD1, FUS, CCDC28A, NUP214, KIDINS220, EXOC6B, HOXA13, EXOSC1, KLF15, ATN1, SYK, KIT, PAX3, ETV1, SYCP1, CCND2, SEC31A, HLF, TAF15, RANBP17, CDH11, NDC1, HTR4, ADD3, MBNL1, ETS1, ZNF444, TYMS, EYA3, COG5, DEK, NFATC2, LRP5, TRA2A, COL1A1, OGDH, NDST2, F3, ASXL2, ITK, GOLGB1, CLTC, ATF6, KLF17, NUMA1, RET, LIFR, H2AX, ATF1, ACSL6, ACTB, NR4A3, IRF2BP2, WDR6, VWF, NUTM2A, PDE8B, CXCR4, COL3A1, GTF2I, RPL8, JAK2, SLC44A1, PPARGC1A, PHC2, RBM6, CUX1, PAX5, STAT1, NFASC, AFF4, PRRC1, WT1, NSD2, BCL10, CREM, CDKN1A, RPS8, LMO2, MLLT10, MEF2D, MAP4, XRCC1, BCL2, FLI1, NT5DC2, ANTXR2, ZNF90, SV2B, PAX8, ACSL3, SLC17A5, ZBTB20, EBF1, AIG1, MNX1, HESX1, TCF12, PHF21A, HOXD11, BCAS3, TLN1, ALK, PLEKHG3, RSPO3, COL14A1, SMARCA2, PDGFRA, IKZF3, PPARG, RAP1GDS1, SSBP2, DTL, TRA, NUTM2B, CD4, EHD1, RPL22, SYNE2, ROS1, LMAN2, UNC5B, IL3, FEV, DISP1, RELA, NFYA, ANTXR1, BMI1, FRYL, CENPK, ELN, NTRK3, OSBPL9, BCL11A, MYO3B, ABI2, YAP1, SS18L1, MYB, TACC3, PKHD1L1, UBR5, FNDC3B, BEND5, MEMO1, CNBP, NT5C2, SORBS2, CIP2A, MICALL2, NBAS, TNS3

Column: ADVS-12-2408420-s002.xlsx-IF_of_merged_fusions-gene2
Genes (424): FOSB, UCKL1, NPC1, CLTC, MAML3, VEPH1, LRIG3, CMC4, SPAG9, BCAS4, STAT3, ZNF423, RABEP1, E2F1, EP300, SMG1, PRKAR1A, PAPOLA, DMRT1, CCDC6, KMT2B, GPHN, ERC1, HSPBAP1, SFRP4, UBR2, PIM1, MBTD1, RAD51C, MAPRE1, EML1, CPN2, MALT1, MET, CLIP1, ZBTB5, FUS, NIN, CAMK2A, ZNF384, FGF1, ZFYVE19, PRKG1, NFIC, RELA, SDC4, RPL14, EZHIP, NTRK3, SEC31A, NDE1, RPN1, TMEM120A, SP2, VAPB, RUNX1, NTRK2, HOXC13, CEBPG, SRF, NUTM1, GNAS, LCP1, SYK, FGFR1OP2, STIM1, TIMP3, ZMIZ1, ITPR2, RAD51B, IGL, TPM4, LSM14A, DCAF5, PRR12, TOM1L2, BCORL1, NUFIP1, JAK2, RIC3, SPIB, PHF1, SUZ12, ARHGAP26, APOBEC3G, BCL2L1, VCL, WWTR1, PDGFB, MAML2, ESRRB, SSX1, RELCH, NUP98, NFIB, TP53BP1, CETN3, NR4A3, DIAPH2, RSPO2, MPO, CEP164, JAZF1, GAS7, PTPN3, SLC3A2, CCDC88C, TEC, PRKCA, THBS1, CMSS1, LHFPL6, NSD1, SLC9A8, HERPUD1, HIC1, TNS3, MYH13, MBD1, NRG1, SKAP1, QKI, CHMP1A, CDX1, MLLT10, DDX5, PRRC2B, PARD6B, XKR3, MYH6, CACNG3, CIITA, CEP89, TOP1, USP10, BAIAP2L1, EPOR, QRSL1, PLAG1, KIAA1549L, FOXO1, KLK2, TP53, PLK5, MAST1, LMO7, TFG, SQSTM1, CAPN12, ATF1, GRM4, PRAM1, TOP3A, RNF213, LMO1, LITAF, MLLT6, CD99, RARA, SUSD6, CPA1, TRB, IGH, TYK2, LRRC1, TCF4, TAF1, KCNMB4, KICS2, GOLGA5, SHTN1, CDX2, SETBP1, SARNP, ODAD4, HAUS1, BRAF, SERINC3, CIC, PICALM, MYO18A, MAL, NFATC1, MLLT1, RUNX1T1, INSL6, EZR, AURKA, MYO5A, MAMLD1, CRTC3, PER1, TSPO, FGFR2, MYO1F, USP6, RAF1, AGGF1, CSF1R, FBXO38, HSPA8, KNL1, KDM2A, ZMYND8, CDC6, EED, IFT88, FTH1, SYNRG, ABL1, KLC1, ST3GAL1, OR51E2, PFDN4, EGFR, ZMYM2, BRD4, PAX5, ETV6, NOTCH1, CNTRL, NKD1, CENATAC, CCNB1IP1, MPRIP, GIT2, COL25A1, CHD6, PPP6R3, FOS, DACH1, ACACA, UBE2L3, KRT7, MN1, SBF1, HGF, FBRSL1, EIF3K, TRIP11, RIN1, NCOA2, GOLM2, MYH11, FGFR1, RGS22, FAS, ETV5, SMOC2, SSX2, TSC2, DNAH5, ELL, ELMO1, CREB3L2, EHMT1, BCR, RAD51, IKZF1, MITF, LDLR, MAP3K3, MYB, TRA, NCOR1, PIEZO2, CDKN2D, CDK5RAP2, IRS2, FEZ1, OLIG2, KDM5A, PEX5, SUGP2, FANCB, HMGA2, CREBBP, XPO1, PML, PRCC, TOP6BL, PDE9A, BCL11B, EIF2AK1, ME2, NCOA5, SKA3, CLP1, WDR18, PPHLN1, GMDS, ELF5, OFD1, PRDX4, SSX4, ZCCHC8, CPSF6, CEP170B, MTCP1, EPC1, PTEN, ATP2B2, MRTFB, RET, RAC1, EHF, MYC, TCF12, ROS1, BCAS1, CRLF2, MYH9, FLNA, CTTN, PPP2R1B, TSPYL2, CT45A2, WWOX, COL1A1, LASP1, BCL2, PPFIBP1, DBX1, TSHZ2, KTN1, SAMM50, CRTC1, SS18, TRAF1, PPARG, ETV4, NUP214, GATA1, THADA, MSANTD3, TRD, ZCCHC7, FGF3, MSI2, TTR, BCL3, CCND1, LMO2, HIP1, ATF7IP, ETV1, MIA2, RPS9, TCF3, DAZAP1, IGF2BP1, MAF, HMGA1, CEBPB, ZNF462, FLT3, IGF2, DGKG, CD300C, TLX1, DDX3X, NOC4L, SOX5, KIF3B, KMT2A, HSP90AA1, PPARA, ERG, PDGFRA, SRSF3, ACE, SH3KBP1, TMEM109, EWSR1, LEUTX, A2M, GPR34, PPL, LAMTOR1, TMPRSS2, COL6A3, ESRP1, CREB3L1, LYZ, CEBPA, HOXC11, KIF5B, PAX8, EXPH5, ACTG1, RARG, NPM1, ALK, MSN, BLNK, VAV1, PDGFRB, GATM, PHF23, BCOR, NUMA1, NECTIN2, AK7, SH3GL1, TFEB, TFE3, CEP85L, PMEL, SNRNP25, MNAT1, YWHAE, NRIP1, SFTPB, FOXO4, CARS1, ETS2, MBTPS1, ZSCAN30, SPTAN1, ACTN4, CDK6, TAF15, GGT5, GLI1
